Source: Rummagene, which extracts columns of genes from supplementary tables. Genes are given as human symbols even where the study used another organism, and not in the table's order.

Genes (85): ARPC3 ATP10D CDH10 CDH2 CHD5 CHD9 CKM CLPX CNDP1 CRACR2A CTPS2 CXXC1 DAPK1 DCLK2 DDX3X DDX60 DENND4A DHX37 DLAT DNAJA1 FGF17 FGF18 FOXA2 FZD7 GAPVD1 GMFG GSX1 HMGA1 HMX2 HOXB2 IRF6 IST1 KCNG1 KCNK12 KIF5B KLF12 KLF7 LHX9 LOX LTA4H MAP2K6 MAPK15 MCOLN1 MESP1 MSC MYO1D NCF2 NEK2 P2RX1 P2RX2 PCDH12 PDE6G PDE9A PDK3 PICK1 PKD1 PM20D2 PML PRKCB RAB2A RAB31 RAB3IL1 RAC1 RASL10A RGS14 RIPK1 SBNO2 SCN3B SCN4A SLC16A10 SLC1A7 SLC30A7 SLC6A6 SMAD3 SND1 SRGAP2 STXBP5 SYT17 TLX1 TLX2 TMEM150C TRIM24 TTBK2 WNT6 ZMIZ2
Column: 12864_2024_10508_MOESM4_ESM.xlsx-Sheet1-Unnamed_264

Genes (85): ATP11B AVIL CDH11 CDH20 CHD6 CHDH CKMT2 CMPK1 CNDP2 CRYL1 DAPK1 DAPK2 DCLK3 DDX42 DENND4C DGKA DHX40 DLK2 DNAJA3 FGF19 FGF21 FOXB1 GAB2 GARNL3 GNRH1 GSX2 HMX1 HMX3 HOXB8 IRF7 ITCH KCNG2 KCNK13 KIF5C KLF13 KLF8 LMX1A LTF MAP2K1 MAP3K1 MAPK3 MESP2 MSGN1 MYO1E NDUFA10 NEK3 P2RX2 P2RX3 PCDH15 PDK4 PDP1 PDP2 PEX12 PIGU PKP2 PMPCB PON1 PTER RAB30 RAB33A RABGEF1 RAC2 RASA3 RASL10B RIPK2 S100A8 SCMH1 SCN4A SCN5A SLC16A3 SLC23A1 SLC30A8 SLC6A8 SMAD4 SNRNP200 STXBP5 STXBP5L SYT2 TLX2 TMEM175 TP63 TRIM68 TTK WNT7A ZMYND8
Column: 12864_2024_10508_MOESM4_ESM.xlsx-Sheet1-Unnamed_265

Genes (85): ATP11C CAPG CDH12 CDH22 CHD7 CHEK1 CLCN3 CNBD2 CNOT1 CRYZ DAPK2 DAPK3 DCST1 DDX43 DENND5A DGKB DHX58 DMBX1 DNAJC10 FGF20 FLRT3 FOXB2 GABARAPL1 GBF1 GPHA2 GTF2I HMX2 HNF1A HOXC11 IRF8 ITGA1 KCNG3 KCNK15 KIF6 KLF14 LEF1 LMX1B LVRN MAP3K11 MAPK4 MAPK8IP2 MGA MTF1 MYO1G NDUFA9 NEK5 P2RX4 PCDH17 PDPK1 PDXP PGP PIAS3 PIK3C2A PLCG1 PON3 PRCP PTPN1 RAB31 RAB37 RACGAP1 RACK1 RASA3 RASL11A RNF2 SAXO2 SCML2 SCN1B SCN5A SCN7A SLC17A6 SLC23A2 SLC31A1 SLC8A1 SMARCA4 SPO11 STXBP5L SUZ12 SYT4 TMEM37 TP63 TP73 TRIP4 UHMK1 WNT7B ZNF366
Column: 12864_2024_10508_MOESM4_ESM.xlsx-Sheet1-Unnamed_266

Genes (82): ATP12A CAPZA3 CDH13 CDH3 CHD9 CHORDC1 CLCN4 CNGA1 CNOT2 CSF1R DAPK3 DARS2 DDB2 DDX47 DENND5B DGKD DHX8 DMC1 DNAJC3 FGF23 FOXC1 GAL GAS6 GCKR GTF2IRD1 HMX3 HNF1B HOXC4 IRF9 ITGA11 KCNG4 KCNK2 KIF7 KLF15 LHX2 MAP3K1 MAP3K13 MAPK6 MITF MXD1 MYO1H NAPG NDUFS1 NEK6 P2RX5 PCDH18 PEAK1 PFKFB1 PHOSPHO2 PIK3C2B PLCG2 POU3F3 PREP QPCT RAB33A RAB38 RACK1 RAG1 RALGPS1 RASL11B RNF41 SCN1B SCN7A SCN8A SET SLC17A3 SLC1A5 SLC24A1 SLC31A2 SLC8A2 SMARCB1 SPAG8 SRCAP SYDE1 SYT6 TMEM38A TP73 TTC8 UBP1 ULK1 WNT8A ZXDC
Column: 12864_2024_10508_MOESM4_ESM.xlsx-Sheet1-Unnamed_267

Genes (85): ACTN4 ATP13A1 CCDC88A CDH15 CDH4 CHDH CHST15 CLCN5 CNGA2 CNOT6 CSK DARS2 DBI DBT DDR2 DDX49 DENND6A DGKE DHX9 DMRT1 DNM1 FGF3 FOXD1 GALNT11 GCLM GDF5 GTF3A HNF1A HNRNPL HOXD1 IFNB1 IRX1 ITGA2 KCNH1 KCNK3 KIFAP3 KLF2 LHX4 MAP3K14 MAPK7 MATR3 MIXL1 MXD4 MYO5B NDUFS4 NEK7 NLRP6 P2RX6 PCDH19 PFKFB2 PHKG2 PIK3C2G PLCD1 PLEK PREPL PRMT8 RAB37 RAB39A RABGEF1 RAD9A RAG2 RALGPS2 RASL12 ROBO1 SCN8A SCN9A SETD7 SLC17A3 SLC22A6 SLC24A2 SLC32A1 SLC8A3 SMARCD3 SPEF1 SUB1 SYT7 TAB1 TAGAP TMC6 TMEM38B TXLNG UBP1 ULK2 USF3 WNT8B
Column: 12864_2024_10508_MOESM4_ESM.xlsx-Sheet1-Unnamed_268

Genes (83): AJUBA ATP13A3 CDH16 CDH5 CDK5R1 CHEK1 CHUK CLCN6 CNGA3 CNOT6L CSNK1A1 DBI DCAKD DDX50 DESI1 DFFA DGKG DICER1 DMRT2 DNM1L FGF4 FOXD2 GAST GCN1 GH1 HAND2 HNF1B HNRNPU HOXD3 IRX2 ITGA4 KCNH2 KCNK5 KIFC1 KLF3 LHX5 MAP3K15 MAPK8 MBD1 MKX MXI1 MYO5C NDUFS7 NEK8 P2RX7 PCDH20 PEX3 PFKFB3 PIK3C3 PIRT PLCD3 PLG PRPF8 PRPH2 RAB38 RAB3B RABGGTA RAP1GDS1 RARA RBCK1 RECQL5 RRM1 SCN9A SCNN1A SFMBT1 SLC22A8 SLC24A3 SLC33A1 SLC8B1 SMARCE1 SYT8 TAGAP TARBP1 TBC1D1 TBCD TMC6 TMEM63A TRPM4 UHRF2 USF3 VEZF1 VRK1 WNT9A
Column: 12864_2024_10508_MOESM4_ESM.xlsx-Sheet1-Unnamed_269

Genes (83): APEX1 ATP13A5 CDH17 CDH6 CDK5R2 CHORDC1 CIT CLCN7 CNGB1 CNOT8 CSNK1D DCAKD DCLK1 DDX52 DESI2 DGKH DGKI DMC1 DMRTA1 DNMT3L FGF6 FOXD3 GATA3 GDI2 GMFG HCFC1 HNF4G HOXA1 HSF2 IRX3 ITGA5 KCNH3 KCNK6 KLC3 KLF4 LHX6 MAP3K19 MAPK8IP1 MBTD1 MLX MYB MYO6 NDUFS8 NEK9 PANX1 PCDH7 PFKFB4 PIK3CB PITPNA PLPP1 PPEF2 PRPS1 PRSS12 RAB39A RAB3C RAPGEF1 RARA RB1CC1 REM1 RFFL RICTOR RUFY1 SCNN1A SCNN1B SFMBT2 SLC24A4 SLC25A10 SLC34A2 SLC9A1 SOST SYT9 TAL1 TARS2 TBC1D12 TBCE TMEM63B TRPM4 VDAC1 VDR VEZF1 VRK2 WNT9B WT1
Column: 12864_2024_10508_MOESM4_ESM.xlsx-Sheet1-Unnamed_270

Genes (83): ARL2BP ATP1A1 CDH18 CDH7 CFL1 CHST15 CKM CLEC3B CNGB3 CNP CSNK1G1 DCLK1 DCLK2 DDX53 DGKI DHH DKK1 DMRTA2 DNA2 DOCK1 FGF7 FOXE1 GBA1 GHRL GNRH1 HDAC1 HNRNPL HOXA10 IFNK IKZF1 IRX4 ITGA6 KCNH5 KCNK9 KLC4 KLF5 LMX1A MAP3K2 MAPK8IP3 MCPH1 MLXIP MYBBP1A MYO7A NIM1K NNT PCDH9 PEX5L PGAP1 PIK3CG PITPNB PPM1D PPP1CC PRSS16 PSAP RAB3B RAB40C RAPGEF2 RASGRP1 RCC2 RERG RNF10 RUFY2 RUVBL2 SCNN1B SCNN1G SIN3A SLC24A5 SLC25A11 SLC36A1 SLC9A2 SOX17 SYTL2 TANK TBC1D13 TDG TMEM63C TPPP2 VDAC1 VRK3 WBP2 WT1 XCL1 YY1
Column: 12864_2024_10508_MOESM4_ESM.xlsx-Sheet1-Unnamed_271

Genes (81): ATP1A2 BCL10 CDH19 CDH8 CFL2 CHUK CKMT2 CLEC4G CNNM1 CORIN CSNK1G2 DCLK2 DCLK3 DDX54 DGKK DKK2 DLAT DNAH10 DNAL4 DOCK2 FGF8 FOXE3 GDF10 GIT1 GPHA2 HDAC3 HNRNPU HOXA13 IKZF2 IRX5 ITGA8 KCNH6 KCNMA1 KLF6 KLHL2 LMX1B MAP3K20 MAPK9 MDM2 MLXIPL MYBL1 MYO9B NLK NOS1 PCP4 PGAP3 PIEZO1 PIK3R4 PITPNM1 PPM1E PPP1R12A PRSS2 PSMD7 RAB3C RAB43 RAPGEF3 RBM4B RELA RERGL RNF125 RUNX2 SCIMP SCNN1G SEC61A1 SIRT1 SLC25A12 SLC25A22 SLC36A2 SLC9A3 SP3 SYTL3 TBC1D1 TBC1D15 TDP1 TPCN1 TPX2 WIPI1 WNK2 YY1 ZFAT ZP3
Column: 12864_2024_10508_MOESM4_ESM.xlsx-Sheet1-Unnamed_272

Genes (81): ATP23 BRD8 CCL21 CDH2 CDH9 CIT CLCN3 CLIP3 CNNM2 CORO1B CPA2 CSNK1G3 DCLK3 DCST1 DDR2 DDX55 DGKZ DKK3 DLST DNAH11 DNM1 DOCK3 FLRT2 FOXF1 GDF11 GIT2 HDAC4 HOXA1 HOXA2 IKZF3 IL12A IRX6 ITGA9 KCNH7 KCNMB1 KLF7 KRT2 MAP3K21 MAPKAPK2 ME1 MSC MYBL2 NAV2 NMRK2 NOS2 PDCD6 PHLPP1 PIEZO2 PIKFYVE PITPNM2 PPM1F PPP1R12B PRSS22 PSMF1 RAB40C RAB5C RAPGEF4 RBX1 RFC1 RGCC RNF167 RXRA SEC61A1 SGTA SIRT2 SLC12A2 SLC25A13 SLC26A2 SLC36A3 SLC9A4 SPI1 SYTL4 TBC1D12 TBC1D2 TEP1 TPCN2 TUBGCP6 WNK3 WWP2 ZFAT ZFP62
Column: 12864_2024_10508_MOESM4_ESM.xlsx-Sheet1-Unnamed_273

Genes (82): ACVR1B ATP2A1 CALCOCO1 CCL22 CDH20 CDHR1 CKM CLCN4 CLK1 CNNM3 CORO6 CPA4 CSNK2A2 DCTPP1 DDR2 DDX1 DDX56 DGUOK DKK4 DNAH12 DNAJC10 DNM1L DOCK4 FN1 FOXF2 GDF2 GM2A HDAC7 HOXA10 HOXA3 IFNB1 IKZF5 IL17F ISL1 ITGAE KCNH8 KCNMB2 KLF8 KTN1 MAP3K3 MARCKS MELTF MSGN1 MYC NAV3 NOL9 NOX1 PEF1 PHLPP2 PIM2 PKD1 PLA2G2A PPM1G PPP2R5A PRSS23 PSPH RAB43 RAB6A RAPGEF5 RC3H1 RFC2 RHEB RNF181 SCN5A SH2B1 SIRT7 SLC10A1 SLC12A6 SLC25A28 SLC34A1 SLC38A2 SLC9A6 SRI SYTL5 TBC1D13 TBC1D22A TERF1 TRPA1 VAPA XPC ZFP62 ZIC3
Column: 12864_2024_10508_MOESM4_ESM.xlsx-Sheet1-Unnamed_274

Genes (80): AKT2 ATP2A3 CASP8AP2 CCL25 CDH22 CDHR2 CKMT2 CLCN5 CLK2 CNNM4 CPA6 CTBP2 DDB2 DDX1 DDX10 DHX15 DLC1 DNAH17 DNMT3A DOCK5 ENC1 FNIP1 FOXI1 GDF3 GNAQ HDGF HOXA13 HOXB1 IL2 INSM1 ISL2 ITGAL KCNJ1 KCNMB3 LARP6 LBX2 MAP3K4 MARK1 MEP1A MSX1 MYCN NOX3 NPR1 NSF PHOSPHO1 PIM3 PITPNM1 PKD2 PLA2G2C PPP1CA PRDX3 PRSS33 PTH1R RAB5C RAB6B RAPGEF6 RCHY1 RFC4 RHOA RIGI RNF20 SCNN1A SHANK1 SIX1 SLC10A2 SLC12A7 SLC25A4 SLC35D3 SLC38A4 SLC9A7 STAT1 TBC1D15 TBC1D24 TERT THBS1 TRPC1 VBP1 YAP1 ZIC3 ZNF24
Column: 12864_2024_10508_MOESM4_ESM.xlsx-Sheet1-Unnamed_275

Genes (79): ATP2B1 BRD2 CCAR2 CCL26 CDH3 CDIP1 CLCN3 CLCN6 CLN6 COASY CPB1 CTPS1 DDR2 DDX10 DDX11 DDX59 DHX35 DLG1 DNAH3 DNPEP DOCK7 ESPN FOXI2 FSHB GDF6 GNB5 HDGFL1 HOXA2 HOXB13 IL21 INSM2 ITGAM JDP2 KCNJ11 KCNMB4 LASP1 LEF1 MAP3K7 MARK2 MEP1B MTF1 MYF5 NOX4 NPR2 NUBP1 PITPNM2 PIWIL1 PKD2L1 PKDCC PLA2G2D PPP1CB PRKACA PRSS35 PTPA RAB6A RAB7A RAPGEFL1 RFC5 RGN RHOBTB3 RNF34 SCNN1B SKIL SKP1 SLC10A4 SLC14A1 SLC25A5 SLC35E1 SLC38A5 SLC9A9 STAT3 TBC1D2 TBC1D25 TFB1M TIMD4 TRPC3 YWHAZ ZNF24 ZNF33B
Column: 12864_2024_10508_MOESM4_ESM.xlsx-Sheet1-Unnamed_276

Genes (82): ATP2B2 BRSK1 CD70 CDH4 CDKAL1 CEBPZ CLCN4 CLCN7 CLPB COQ6 CPB2 CTPS2 DDX11 DDX18 DDX6 DGAT2 DHX36 DNAH5 DNAJA1 DNTTIP1 DOK2 DOT1L FHL3 FOXI3 FYN GDF7 GPC3 HDX HOXA3 HOXB2 IFNK IL5 IRF1 ITGAV JUN KCNJ12 KCNN2 LCP1 LHX1 LPL MAP3K8 MARK4 MGAT5 MTOR MYOD1 NHERF2 NOXRED1 NRK NUBPL PIWIL2 PKD2 PKD2L2 PKMYT1 PLA2G4A PRKAG1 PRSS36 PRUNE1 PTPRO RAB6B RAB7B RARRES1 RHEB RHOD RNF139 RNF4 SCNN1G SKOR2 SLC11A1 SLC1A1 SLC28A1 SLC35E2B SLC39A10 SLC9B2 STAT5B TBC1D22A TBC1D30 TFB2M TLN1 TRPC4 YY1 ZNF33B ZNF408
Column: 12864_2024_10508_MOESM4_ESM.xlsx-Sheet1-Unnamed_277

Genes (80): ATP2B3 CAMK1 CDH5 CENPV CERS1 CIRSR CLCN5 CLK1 CLPX COQ8A CPD DAPK1 DDX18 DDX20 DDX60 DGAT2L6 DHX37 DNAH6 DNAJA2 DPEP1 DPP4 FLNA FOXJ1 FZR1 GDF9 GPIHBP1 HELT HOXB1 HOXB8 INHA IRF2 ITGB1 KAT2B KCNJ15 KCNN3 LHX2 LIMCH1 LRP4 MAP3K9 MAST1 MGAT5B MXD1 MYOG NQO2 NRP1 NVL PKD2L1 PKN2 PLA2G12B PLA2G4D PPP3CC PRKAG2 PRSS37 PTP4A3 PTPRT RAB7A RAB8A RASGEF1A RHEBL1 RHOG RNF145 RNF40 SDC2 SLC12A1 SLC1A4 SLC28A2 SLC30A9 SLC35E4 SLC39A11 SLC9C1 SNAP23 STK36 TBC1D24 TBC1D7 TGS1 TLN2 TRPC5 ZBTB49 ZNF341 ZNF410
Column: 12864_2024_10508_MOESM4_ESM.xlsx-Sheet1-Unnamed_278

Genes (82): ARK2C ATP2B4 CDH6 CDK11B CERK CLCN6 CLK2 CMPK1 CNOT7 CNTF CPE CPS1 DAPK2 DDX20 DDX21 DECR1 DGKA DHX40 DNAH7 DNAJA3 DPP10 DPY30 DPYSL2 FOXJ3 GAL GDNF GIPC1 GPRC5A HELZ2 HOXB13 HOXC11 IL12A INHBC IRF4 ITGB3 KCNH2 KCNJ16 KCNN4 LHX4 LMOD2 LRP6 MAP4K2 MAST2 MIB1 MXD4 NACC1 NRP2 NSDHL OLA1 PKD2L2 PKN3 PLA2G2A PLA2G4E PRKAG3 PRSS50 PSEN1 PTPN12 QTRT2 RAB7B RAB8B RASGEF1C RHOA RHOH RNF44 SGIP1 SLC12A2 SLC24A1 SLC28A3 SLC38A3 SLC39A12 SMAD2 SNAP25 SPSB2 STK4 TBC1D25 TBC1D9 THAP9 TOM1L1 TRPC6 ZBTB7A ZNF408 ZNF423
Column: 12864_2024_10508_MOESM4_ESM.xlsx-Sheet1-Unnamed_279

Genes (82): ATP2C1 CDH7 CDK4 CETN1 CLCN7 CLN6 CNBD2 CPM CRACR2A CRYM CX3CL1 DAPK3 DDX21 DDX24 DGKA DGKB DHX58 DNAH9 DNAJB2 DPP4 DPYD DROSHA FOXK1 GAPVD1 GHRH GMFG GPRC5C HES1 HOXB2 HOXC4 IL17F IRF5 ITGB4 KCNIP3 KCNJ2 KCNQ1 LHX5 LIF LMTK2 LRRK2 MAP4K3 MAST3 MID1 MXI1 NANOG NT5C2 NXN ORC1 PLA2G12B PLA2G2C PLA2G4F PLK2 PRKAR1A PRSS53 PTPN2 RAB11FIP2 RAB8A RAB9A RASGRF1 RHOB RND1 RNF2 RNF7 RYR1 SH3BP1 SLC12A4 SLC24A2 SLC29A4 SLC39A14 SLC4A11 SMAD3 SRPRA SUB1 TBC1D30 TBCK THG1L TMC1 TOM1L2 TRPC7 ZBTB8A ZNF410 ZNF445
Column: 12864_2024_10508_MOESM4_ESM.xlsx-Sheet1-Unnamed_280

Genes (80): ATP2C2 CDH8 CETN2 CLEC4G CLK3 CLPB CNGA1 CPN1 CRCP DARS2 DDX24 DDX25 DGKB DGKD DGKQ DHX8 DNAJA1 DNAJB1 DNAJB6 DPP6 DRAP1 DSCAM FOXL1 GARNL3 GHRL GPSM2 HES5 HOXB8 HOXD1 IL2 IRF6 ITGB5 KBTBD13 KCNJ3 KCNQ3 KDM5A LHX6 LSM5 MAP4K4 MASTL MID2 MYB NCOA2 NTRK1 OGDH PIF1 PLA2G2A PLA2G2D PLA2G5 PLK3 PRKAR1B PRSS56 PTPN6 RAB11FIP3 RAB8B RAB9B RASGRF2 RHOBTB1 RND2 RORA RYR2 SHISA9 SLC12A5 SLC24A3 SLC2A13 SLC39A6 SLC4A2 SMAD4 SMURF2 SRRT SUMO1 TBC1D7 THG1L TMC2 TOE1 TPCN1 TRPM1 ZFPM2 ZNF423 ZNF484
Column: 12864_2024_10508_MOESM4_ESM.xlsx-Sheet1-Unnamed_281

Genes (81): ATP4A CDH9 CETN3 CLK1 CLK4 CLPX CNGA2 CPNE9 CRY2 DBI DDX25 DDX31 DGKD DGKE DHX9 DNAJA2 DNAJC10 DPP8 DRD2 DTX3L ENY2 FGF10 FOXM1 GAST GHSR GREM1 HES6 HOXC11 HOXD3 IL21 IRF7 ITGB6 KCNJ4 KCNQ5 KDM6A LHX9 LIMA1 LTB LYL1 MAP4K5 MELK MME MYBBP1A NEUROD1 NTRK2 OGDHL PLA2G2C PLA2G4A PLA2G7 PMS1 PNCK PRKAR2A PRSS57 PTPN7 RAB11FIP4 RAB9A RABL3 RASGRP1 RHOBTB3 RND3 RORB RYR3 SIRT1 SLC12A6 SLC24A4 SLC30A1 SLC39A8 SLC4A9 SMAD6 STAP2 STUB1 SUZ12 TBC1D9 TIAM1 TMCO1 TOP1 TPCN2 TRPM2 ZNF366 ZNF445 ZNF629
Column: 12864_2024_10508_MOESM4_ESM.xlsx-Sheet1-Unnamed_282

Genes (81): ATP6V1A CDHR1 CFAP53 CLK2 CLVS1 CNGA3 CPO CRYL1 DCAF1 DCAKD DDX31 DDX3X DGKE DGKG DICER1 DNAJA3 DNAJC15 DROSHA DSTYK DUSP1 FGF17 FHL3 FOXN1 GBF1 GIP GRM7 HESX1 HOXC4 HSF2 IL5 IRF8 ITGB8 KCNJ5 KCNS3 KLF10 LMOD3 LMX1A LYRM4 MAPK1 MERTK METRNL MMP11 MYBL1 NEUROD2 NTRK3 OGFOD1 PLA2G2D PLA2G4D PLCB1 PMS2 PRKAA2 PRKAR2B PRSS58 PTPRH RAB9B RABEP1 RAC1 RASGRP2 RHOD RNF13 RORC SCN10A SKAP1 SLC12A7 SLC24A5 SLC30A10 SLC40A1 SLC5A1 SLC9D1 SMARCA1 STX1A TAF1 TBCK TIAM2 TNFAIP1 TOP1MT TREM2 TRPM3 ZNF484 ZNF516 ZNF639
Column: 12864_2024_10508_MOESM4_ESM.xlsx-Sheet1-Unnamed_283

Genes (80): ACTN4 ATP6V1B1 CDHR2 CGRRF1 CLN5 CLVS2 CNGB1 CPPED1 CRYZ DCLK1 DDX3X DDX42 DGKG DGKH DMC1 DMPK DNAJC19 DPH6 DSCAML1 DTL DUSP10 FGF21 FOXN2 GDF10 GKN1 GPS2 GSKIP HEY1 HOXD1 IKZF1 INHA IRF9 ITGBL1 KCNJ6 KCNU1 KLF11 LMX1B LRRC10 MAD2L1 MAPK10 MET MLN MMP13 MYBL2 NEUROG1 NUAK1 OGFOD2 PLA2G4A PLA2G4E PLCZ1 PRKACA PRKCB PRSS8 PSMC1 RABL3 RAC2 RASGRP3 RHOG RNF138 RNGTT RPS29 SCN11A SLAMF1 SLC12A8 SLC26A7 SLC30A2 SLC41A1 SLC5A4 SMARCA5 TAF13 TCL1A TELO2 TMEM165 TOP2A TRAF3IP2 TRIM72 TRIO TRPM6 ZNF629 ZNF648
Column: 12864_2024_10508_MOESM4_ESM.xlsx-Sheet1-Unnamed_284

Genes (80): AKAP8 ATP6V1B2 CDIP1 CHD5 CLPB CMPK1 CNGB3 CPQ CSF1R DCLK2 DDX42 DDX43 DGKH DGKI DNA2 DNAJC3 DSTYK DTX1 DUSP16 DUSP29 ERN2 FLRT3 FOXN3 GDF11 GLA GTF2F1 HDGFL2 HEY2 HOXD3 IKZF2 INHBC IRX1 JAM2 KCNJ8 KCNV1 KLF12 LSP1 MAG MAPK15 MINK1 MMP15 MYC NEUROG2 NRTN NUAK2 OGFOD3 PLA2G4D PLA2G4F PLD1 PRKACB PRKCD PRTN3 PSMC2 RAC1 RACK1 RAD50 RCC1L RHOH RNF41 RPAP2 RTL4 SCN1A SLC12A9 SLC22A12 SLC26A8 SLC30A3 SLC41A2 SLC6A9 SMARCC1 TAF4 TCL1B TMEM175 TONSL TOP2B TRAF6 TRPM7 TSC2 TULP3 ZNF639 ZNF668
Column: 12864_2024_10508_MOESM4_ESM.xlsx-Sheet1-Unnamed_285

Genes (81): ATF2 ATP7A CDKAL1 CHN1 CLPX CNBD2 CNNM1 CPSF3 CSK DCLK3 DDX43 DDX47 DGKI DGKK DNAH10 DNMT3L DTX3L DUSP2 DVL2 DYNC1LI1 FNTA FOXN4 GDF2 GMFB GRK1 GUCA1B HDGFL3 HEYL HSF2 IKZF3 IRX2 JAM3 KCNJ9 KCNV2 KLF13 LIF LRPPRC MAEA MAP3K11 MAPK3 MKNK1 MMP16 MYCN NFATC2 NTF4 OBSCN OLFML3 PLA2G4E PLA2G5 PLD2 PRKAG1 PRKG2 PSEN1 PSMC6 RAC2 RALA RAP1GAP RECK RHOJ ROR2 RTN4IP1 SACM1L SCN2B SLC13A1 SLC22A4 SLC26A9 SLC30A4 SLC41A3 SLC9A5 SMC1A TAF4B TEFM TMEM37 TOP3A TRAF7 TRPC4AP TRPM8 TWF1 USP6NL ZNF648 ZNF683
Column: 12864_2024_10508_MOESM4_ESM.xlsx-Sheet1-Unnamed_286

Genes (79): ATP7B BBS2 CENPV CHORDC1 CMPK1 CNGA1 CNNM2 CPVL CSNK1A1 DDR2 DDX47 DDX49 DGKK DGKZ DNAH11 DOCK1 DTX4 DUSP22 DYNC1LI2 DYNLT3 FOXO1 GAS6 GDF3 GNA13 GSK3A HHEX HYAL2 IKZF1 IKZF5 IRX3 JAML KCNK1 KLF14 LRRC49 MACROH2A1 MAP1A MAP3K13 MAPK4 MKNK2 MMP17 MYF5 NFATC3 OSM OXNAD1 PAK2 PLA2G4F PLA2G6 PLEK2 PRKAG3 PRKN PSEN2 RAD17 RAD50 RALB RBM11 RGL1 RHOQ RPS3 RXRA SCN3A SLC13A2 SLC22A5 SLC30A5 SLC45A1 SLC9A8 SLC9C1 SMC2 SMPD4 TAF7 TGFA TMEM38A TOP3B TRIM31 TRPV1 UNC13A USE1 VAV1 ZNF668 ZNF770
Column: 12864_2024_10508_MOESM4_ESM.xlsx-Sheet1-Unnamed_287

Genes (79): ATP8A1 BCL10 CERK CHP1 CNBD2 CNGA2 CNNM3 CPXM2 CSNK1D DDX1 DDX49 DDX50 DGKZ DGUOK DNAH12 DOCK10 DUSP29 DUSP3 DYNC2H1 DYRK1A FOXO3 GDF5 GDF6 GNA14 HBEGF HIC2 HIPK4 IKZF2 INSM1 IRF2BP2 IRX4 JMJD6 KCNK10 KLF15 LRRFIP1 LRRK2 LTB MAPK6 MARCKSL1 MLKL MMP19 MYOD1 NFATC4 OXR1 PAK3 PLA2G5 PLA2G7 PLEKHA4 PPY PRKCA PRKRIP1 PSMB10 RAD50 RALA RAN RBPMS RGL2 RHOT1 RPS6KA3 RXRG SCN3B SLC13A3 SLC26A6 SLC30A6 SLC45A2 SMC3 SNAP25 TAF9 TAP2 TIAM2 TMEM38B TRDMT1 TRIM32 TRPV2 UNC13B VAMP1 VAV2 ZNF683 ZNF782
Column: 12864_2024_10508_MOESM4_ESM.xlsx-Sheet1-Unnamed_288

Genes (80): ATF2 ATP8B1 BRD8 CETN1 CHURC1 CNGA1 CNGA3 CNNM4 CPZ CSNK1G1 DDX10 DDX50 DDX52 DGUOK DHDDS DHX15 DNAH17 DOCK11 DUSP1 DVL2 DYRK1A E2F7 FOXO4 GDF7 GH1 GNA15 HIF1A HPS1 HTATIP2 IKZF3 INSM2 IRX5 JADE1 KCNK12 KCTD5 KLF2 LYL1 LZTS1 MAPK7 MASP1 METRNL MMD2 MMP2 MSRB1 MYOG NFE2 NHERF1 P3H1 PAK4 PLBD2 PLCB1 PLEKHA5 PRKCB PSMB11 PSPN RAD51 RALB RAP1A RBPMS2 RGP1 RHOU RPTOR S100A3 SCN4A SCT SLC14A1 SLC30A7 SLC45A3 SOX10 SSU72 TBX20 TMC1 TOM1L1 TPCN1 TRIM35 TRIT1 TRPV3 UNC13C VPS9D1 ZNF770
Column: 12864_2024_10508_MOESM4_ESM.xlsx-Sheet1-Unnamed_289

Genes (80): ATP8B2 BRMS1 CEBPE CETN2 CIB4 CNGA2 CNGB1 COASY CRACR2A CSNK1G2 DDX11 DDX52 DDX53 DHX15 DHX35 DIMT1 DNAH3 DOCK2 DUSP10 DVL3 DYRK1B EBP FOXO6 GDF9 GMFG GNAI1 HIPK2 HPS4 IKZF4 ILK IRF1 IRX6 KAT6A KCNK13 KDR KLF3 MAF MAGI1 MAPK8 MAX MLN MMP20 MNAT1 MYL2 NACC1 NFE2L1 P3H2 PAK5 PLCB1 PLCB2 PLEKHA8 PRKCD PSMB4 PTN RAD51B RAN RAP1B RCHY1 RGS2 RHOV RYR2 SAMHD1 SCN5A SEMA3F SLC15A1 SLC30A8 SLC45A4 SMAD2 SOX14 TBX3 TDP2 TMC2 TPCN2 TREM2 TRIM39 TRMT1 TRPV4 VEPH1 WNT11 ZNF782
Column: 12864_2024_10508_MOESM4_ESM.xlsx-Sheet1-Unnamed_290

Genes (80): ADPRHL1 ATF2 ATP8B3 CALR CETN3 CISD2 CNGA3 CNGB3 COL13A1 CREB3 CRMP1 CSNK1G3 DDX18 DDX53 DDX54 DHX35 DHX36 DKC1 DNAH5 DOCK3 DUSP11 DYRK2 DZIP3 ECE1 FOXP1 GDI2 GNAI3 GNRH1 HIVEP1 HRG IKZF5 IRAK1 IRF2 ISL1 KAT7 KCNK15 KIF3B KLF4 MAFA MAP10 MAPK8IP1 MCL1 MMP24 MOB1A MYO1F NANOG NFE2L2 NRTN P4HA1 PAK6 PLCB2 PLCB3 PLEKHF1 PRKCE PSMB6 PTPN1 RAD51D RAP1A RAP2C RDH5 RHOH RIT1 SAP30L SASH1 SCN7A SLC15A2 SLC30A9 SLC46A1 SOX9 SPON1 TBX5 TIMM50 TMC3 TRIM50 TRMT10A TRPA1 TSC2 TSPOAP1 TTR VIL1
Column: 12864_2024_10508_MOESM4_ESM.xlsx-Sheet1-Unnamed_291

Genes (77): AGAP2 ATP8B4 BNC1 CCNT1 CFAP45 CIT CNGB1 CNNM1 COL25A1 CREB3L4 CSNK2A2 CTDP1 DDX20 DDX54 DDX55 DHX36 DHX37 DLAT DNAH6 DOCK4 DYRK3 ECM1 EDC3 FOXP2 GDNF GNAL GPHA2 HIVEP2 IBTK INSM1 IRAK3 IRF4 ISL2 KCNK2 KIF5B KLF5 MAFB MAP1B MAPK8IP3 MEF2A MMP25 MOB3A NCOA2 NF2 NFE2L3 NTF4 P4HA2 PAN3 PLCB3 PLCB4 PLEKHF2 PRKCH PSMB7 PTPN11 RAD54B RAP1B RASEF RELA RIC1 RND1 SCAPER SCN5A SCN8A SLC15A4 SLC31A1 SLC4A10 SP3 SQSTM1 TCF12 TMC5 TRIM59 TRMT10B TRPC1 TTYH2 UCN2 USP6NL VILL
Column: 12864_2024_10508_MOESM4_ESM.xlsx-Sheet1-Unnamed_292

Genes (78): ALS2CL ATP9B CEBPE CFAP53 CHCHD2 CIZ1 CNGB3 CNNM2 COL2A1 CTBP2 CTDSP2 DDX21 DDX55 DDX56 DHX37 DHX40 DLST DNAH7 DOCK5 DUSP14 DYRK4 EEA1 EEF2 EGR2 FOXP3 GHRH GNAO1 HLF IGFBP3 INSM2 IRAK4 IRF5 JDP2 KCNK3 KIFAP3 KLF6 MAFF MAMSTR MAP1LC3B MAPK9 MEF2B MMP27 MTOR NEUROD1 NFIA NOS3 OSM P4HA3 PANK1 PLCB4 PLCD4 PLTP PRKCI PSMC1 PTPN14 RAD54L RAP2C RASL10A RIN2 RIPK1 RND2 SCN9A SEC23A SH2B2 SLC17A8 SLC31A2 SLC4A5 SPI1 SRC TCF15 TMC7 TRIM69 TRMT11 TRPC3 TTYH3 VCP VEGFB VPS13B
Column: 12864_2024_10508_MOESM4_ESM.xlsx-Sheet1-Unnamed_293

Genes (79): ARFGAP2 ATR CGRRF1 CHD4 CLEC3B CNNM1 CNNM3 COL5A1 CREB3 CTDSPL CTPS1 DDX24 DDX56 DHX40 DHX58 DMAP1 DNAH9 DOCK6 DUSP16 EED EGFR ELK4 FOXP4 GHRL GNAT3 HLX IFNB1 IKBKE IRF1 IRF6 JUN KCNK5 KLF7 KLRD1 LATS1 LRRFIP1 MAFK MAP1LC3C MAPKAPK2 MED1 MEF2C MMP28 MUSK NEUROD2 NFIB PAH PANK3 PDLIM2 PLCD4 PLCG1 PNPLA3 PPY PRKCQ PSMD14 PTPN22 RALBP1 RASEF RASL10B RIGI RIN3 RIPK2 RND3 SCNN1A SEC23B SH2B3 SLC18A1 SLC32A1 SLC4A7 SRP68 SSBP1 TCF21 TMCO1 TRIM7 TRMT13 TRPC4 UNC80 VGF VPS36 WDR48
Column: 12864_2024_10508_MOESM4_ESM.xlsx-Sheet1-Unnamed_294

Genes (78): ARHGAP35 ATRX CHD5 CLGN CNNM2 CNNM4 CNOT7 COL5A3 CREB3L4 CTDSPL2 CTPS2 DDX25 DDX59 DHX58 DHX8 DNAJA1 DNMT1 DOCK7 DUSP19 EGFR EGR1 EHD1 FEZF2 FOXQ1 GHSR GOLT1A HMGA1 IQGAP1 IRF2 IRF7 KAT2B KCNK6 KLF8 KRAS LIMK1 LYL1 MAP1S MARCKS MECOM MED13 MEF2D MMP7 MYLK NEUROG1 NFIC PAM PANK4 PDLIM4 PLCE1 PLCH1 PODN PRKCZ PSMD7 PTPN23 RASL10A RASL11A RECQL5 RIGI RINL RRAGA SCNN1B SCT SEC24A SHC3 SLC18A2 SLC33A1 SLC4A8 SRP72 STAG1 TCF23 TMEM150C TRIM71 TRMT2B TRPC5 VDAC3 WDFY1 WNT10B WNT11
Column: 12864_2024_10508_MOESM4_ESM.xlsx-Sheet1-Unnamed_295

Genes (78): ARHGAP39 ATXN7L3 CHMP3 CLPX CNNM3 COASY COLQ CRTC2 CTRB2 CXXC5 DDX31 DDX59 DDX6 DHX8 DHX9 DNAJA2 DNMT3A DOCK8 DUSP2 E2F1 EHD1 EHD3 FOXC2 FOXR1 GIP GPHB5 HMMR IQGAP2 IRF4 IRF8 KCNH2 KCNK9 KRT74 LEF1 MAFA MAP2 MAP2K1 MARK1 MED19 MEF2A MESP1 MMP8 MYLK2 NEUROG2 NFIL3 PAOX PAPSS1 PFN2 PLCG1 PLCH2 PON1 PRKD1 PTPRJ RASL10B RASL11B RCE1 RFC1 ROCK1 RRAGB S100A10 SCNN1G SEC24B SEMA3F SIK1 SLC1A1 SLC34A2 SLC5A2 SRRM2 STAG2 TCF3 TMEM175 TRMT5 TRPC6 UBE2L3 WDFY3 WNT3A WRNIP1 ZACN
Column: 12864_2024_10508_MOESM4_ESM.xlsx-Sheet1-Unnamed_296

Genes (79): ABCB8 ADPRHL1 ARHGEF1 AURKB CHN1 CLSTN1 CNNM4 COMP COQ6 CTSA DAPK1 DCAF1 DDX3X DDX6 DDX60 DHX9 DICER1 DNAJA3 DNMT3B DOCK9 DUSP22 EGR2 EHD4 EHHADH EIF2AK1 FOXJ2 FOXR2 GIT1 GPI HMX1 IFNK IQSEC1 IRF5 IRF9 KCNIP3 KCNMA1 LAMA5 LHX1 MAFB MAP3K12 MAP4 MARK2 MED20 MEF2B MESP2 MMP9 MYLK4 NFATC2 NFIX PAPSS2 PARK7 PFN3 PLCG2 PLS1 PPARA PRKDC PTPRK RASL11A RASL12 REN RFC2 RPS15 RRAGD S100A11 SEC24C SEC61A1 SIKE1 SLC1A2 SLC36A1 SLC5A3 SRSF7 STAT1 TCF7L2 TMEM266 TRMT61B TRPC7 TTR UBE2T WDR45
Column: 12864_2024_10508_MOESM4_ESM.xlsx-Sheet1-Unnamed_297

Genes (77): AGAP2 ANO9 ARHGEF15 AXL CHORDC1 CLSTN2 COASY COQ8A CTSC DAPK2 DDRGK1 DDX42 DDX60 DGKA DICER1 DIRAS2 DNTT DPH6 DPM2 DUSP23 EID1 EIF2AK1 EIF2AK2 ELK4 FOXK2 FUBP3 GIT2 GPNMB HMX2 IQSEC2 IRF6 IRX1 KCNMB1 KDM5A LAMB1 LHX2 MAFF MAP3K5 MAP6 MARK4 MED21 MEF2C METTL3 MOCOS MYO3B NFATC3 NFKB1 PBK PCBD1 PLCH1 PLS3 PPARD PPP1R42 PRKG1 PTPRR RASL11B RECQL5 RFC3 RHBDD1 RPS6 RRAS2 S100Z SEC24D SFXN1 SIRT1 SLC1A3 SLC36A2 SLC5A5 SRSF9 STAT3 TERT TMEM37 TRMU TRPM1 UCN2 UFC1 WIPI1
Column: 12864_2024_10508_MOESM4_ESM.xlsx-Sheet1-Unnamed_298

Genes (76): APH1A ASIC3 B3GAT1 CHP1 CLSTN3 COLEC10 CPS1 CTSD DAPK3 DDX43 DGKA DGKB DGKQ DIRAS3 DMC1 DOLK DPM3 DSTYK EIF2AK2 EIF2AK3 FEZF2 GABPA GATA1 GKN1 GPRASP2 HMX3 IL12A IQSEC3 IRF7 IRX2 KCNMB2 KDM5B LAMB2 LHX4 MAFK MAP3K6 MAP6D1 MAST1 MED30 MEF2D MFF MORC1 N4BP2 NFATC4 NFKB2 ODAD3 PCK1 PCYOX1 PLCH2 PON1 PPT1 PRKG2 PSTPIP2 RAB11FIP2 RASL12 REM1 RFC4 RHBDD2 RPS6KA1 RUVBL1 SCARB2 SETDB2 SFXN2 SKAP1 SLC1A4 SLC36A3 SLC5A6 SSTR2 SUPT16H TGFB1I1 TMEM38A TRNT1 TRPM2 UFL1 VEGFB WIPI2
Column: 12864_2024_10508_MOESM4_ESM.xlsx-Sheet1-Unnamed_299

Genes (79): APOA2 B3GAT2 BEST2 CCDC88A CHRNA1 CLYBL COLEC11 CRABP1 CRACR2A CTSF DARS2 DDX47 DGKB DGKD DLL1 DMC1 DNA2 DOT1L DPP4 DUSP3 DYNC1LI1 EIF2AK3 EIF3F EIF4E FOXC2 GABPB1 GFI1B GM2A GRB10 HNF1A IL17F IRF8 IRX3 ITIH2 KCNMB3 KDM6A LARP1 LHX5 MAP4K1 MAP9 MAST2 MECOM MED4 MEIS1 MFSD1 MORC2 NAGK NFE2 NFYB PDGFRA PDHA1 PLCL1 PPEF1 PREX1 PRKX PXK RAC1 RECQL5 RERG RFC5 RHBDD3 RPS6KA3 SAR1A SDCBP2 SFXN3 SHH SLC12A2 SLC1A6 SLC38A2 SLC5A7 STAMBP SUPT6H THAP7 TMEM38B TRPM6 TRPT1 UHRF1 VGF ZCCHC14
Column: 12864_2024_10508_MOESM4_ESM.xlsx-Sheet1-Unnamed_300

Genes (78): APOC2 B4GALT1 CACNA1G CHML CHRNA7 CNDP1 COQ6 CRABP2 CRISPLD2 CTSK DBI DDX49 DGKD DGKE DNA2 DNAH10 DPAGT1 DPP6 DUSP4 DYNC1LI2 E2F1 EIF2AK4 EIF3J EIF4E2 FOXJ2 GATA2 GMEB1 GMFB GRB14 HNF1B IL2 IRF9 IRX4 ITIH5 KCNMB4 KLF10 LASP1 LHX6 MAPK12 MAPK8IP1 MAST3 MED12 MED6 MEIS2 MGA MORC3 NAGS NFE2L1 NHLH1 PDGFRB PDHX PLCL2 PPEF2 PRKCI PRP4K RAC2 REM1 RERGL RHBDF2 RHOBTB3 RPTOR SDS SFXN4 SHMT1 SLC12A4 SLC1A7 SLC38A4 SLC5A8 SPATA32 STK11 SUZ12 THRA TMEM63A TRPM7 TSNAX WNT10B ZCCHC2 ZNF451
Column: 12864_2024_10508_MOESM4_ESM.xlsx-Sheet1-Unnamed_301

Genes (79): APOC4 B4GALT4 CACNB3 CHURC1 CNDP2 COQ8A CRACR2A CSF1R CTSO CYTH3 DCAKD DDX50 DGKE DGKG DNAH10 DNAH11 DPH2 DTX3L DUSP5 DYNC2H1 EGR2 EIF2B2 EIF4G1 ELL FOXK2 GATA3 GNAQ GRB2 HAND1 HNF4G IL21 IRX1 IRX5 ITPRIP KCNN2 KLF11 LCA5 LIN54 LMX1A MAPK14 MAPRE1 MASTL MED8 MEF2A MEOX1 MICU1 MORC4 NEK1 NFE2L2 NHLH2 PDIA2 PDIK1L PLCXD3 PPP2R3A PROM1 PSKH1 RACGAP1 RERG RFC1 RHBDL1 RSF1 RTKN SFXN5 SIAH1 SLC12A6 SLC20A1 SLC38A5 SLC5A9 SMARCA2 SPEF1 STX18 SVEP1 THRAP3 TMEM63B TRPM8 TTF2 WNT3A ZFYVE1 ZNF598
Column: 12864_2024_10508_MOESM4_ESM.xlsx-Sheet1-Unnamed_302

Genes (78): ARFGAP2 B4GALT6 CACNG6 CIB4 CNOT4 CPS1 CRY2 CSK CTSS DCLK1 DDX52 DENND4B DGKG DGKH DNAH11 DNAH12 DPH5 DUS2 DUSP6 DYRK1A EIF4A2 ELMO2 EMILIN3 FLNA GATA1 GATA4 GNB5 GREM1 HNF4A HNRNPU IL5 IRX2 IRX6 ITSN1 KCNN3 KLF12 LCP1 LMX1A LMX1B MAPKAPK5 MAPT MEF2B MELK MESP1 MICU2 MIER2 MOXD1 NEK10 NFE2L3 NKRF PDIA3 PDK2 PLCZ1 PPP3CB PROM2 PTK2 RACK1 RERGL RFC2 RHBDL2 RUVBL1 SBF2 SFPQ SIAH2 SLC10A1 SLC12A7 SLC20A2 SLC39A10 SLC6A1 SMARCA4 SPTA1 STYX TADA2A THRB TMEM63C TRPV1 TYW5 ZFYVE16
Column: 12864_2024_10508_MOESM4_ESM.xlsx-Sheet1-Unnamed_303

Genes (77): ARHGAP35 B4GALT7 CHRNA2 CISD2 CNOT6 CRABP1 CRYL1 CSNK1A1 CYLD DCLK2 DDX53 DEPDC5 DGKH DGKI DNAH12 DNAH17 DPY19L1 DUSP7 DYRK1B ECT2L EIF4A3 ELOF1 EMSY GATA1 GATA5 GFI1B GPHB5 GREM2 HOXA1 HOXA7 INHA IRX3 ISL1 ITSN2 KCNN4 KLF13 LDLR LMX1B MARCKS MEF2C MERTK MESP2 MID1 MPI MPND NEK11 NFIA NKX1-2 OXSR1 PDIA4 PDK3 PLD1 PPP3R1 PSAP PTK7 RAD9A RFC1 RFC4 RHBDL3 SAE1 SCG5 SH3GLB1 SIRT2 SLC10A2 SLC22A11 SLC39A11 SLC6A11 SMAD1 SMARCA5 SPTBN4 SYK TADA2B TP53BP1 TPCN1 TRPV2 UPF1 ZFYVE19
Column: 12864_2024_10508_MOESM4_ESM.xlsx-Sheet1-Unnamed_304

Genes (75): ARHGAP39 BARD1 CHRNA3 CIT CNOT6L CRABP2 CRYZ CSNK1D DCLK3 DDI2 DDX54 DGKI DGKK DIS3 DNAH17 DNAH3 DPY19L2 DUSP8 DYRK2 EDA EIF4G1 ELP2 ENG GATA6 GMEB1 GPI GRK2 GTF2A1 HOXA10 HOXB3 INHBC IRX4 ISL2 JUN KCNQ1 KLF14 LDLRAP1 MARK4 MEF2D MET MGA MID2 MRE11 NEK2 NFIB NKX2-2 NOC2L PASK PDIA5 PDK4 PLD2 PRF1 PSD RARA RASSF2 RFC2 RFC5 SCGB1A1 SETX SHMT1 SIRT4 SLC10A4 SLC23A1 SLC39A12 SLC6A12 SMAD3 SMC1A SYNGR3 TAF2 TAGLN TP53BP2 TPCN2 TRPV3 WARS2 ZFYVE26
Column: 12864_2024_10508_MOESM4_ESM.xlsx-Sheet1-Unnamed_305

Genes (74): AZIN2 BAZ1A CHRNB2 CIZ1 COL1A1 CRACR2A CSF1R CSNK1G1 DAGLA DCTPP1 DDX55 DGKK DGKZ DNAH3 DNAH5 DPY19L3 DUSP9 DYRK3 EDN1 ELP4 ENO1 ENPP1 EVI5L GATAD2A GPIHBP1 GRK3 HAND1 HOXA13 HOXB7 IRX5 JDP2 KAT2B KCNQ3 KLF15 LETM2 LIF MAST1 MEIS1 MIGA1 MINK1 MITF MSMO1 NEK3 NFIC NKX2-3 PDIA6 PDPK1 PHF10 PHKG1 PLPP2 PRNP PSD2 RASGRP3 RFC4 RHEB RIOK1 SCPEP1 SERPINA1 SHPRH SIRT5 SLC11A1 SLC23A2 SLC39A14 SLC6A13 SMC1B SOCS5 SYNJ1 TAL1 TBC1D21 TP73 TRPA1 TRPV4 WDR4 ZFYVE28
Column: 12864_2024_10508_MOESM4_ESM.xlsx-Sheet1-Unnamed_306

Genes (74): B3GAT3 BAZ1B CLCA1 CLEC3B COL2A1 CRCP CSK CSNK1G2 DAGLB DDR2 DDX56 DGKZ DGUOK DNAH5 DNAH6 DPY19L4 DYRK1A DYRK4 EDN2 EMP2 ENPP1 ENTPD1 FARP2 GATAD2B GPNMB GRP HNF4A HOXA2 HOXC10 IRX6 JUN KCNQ5 KLF2 KNDC1 LGALS12 MAST2 MEIS2 MIGA2 MIXL1 MKNK1 MSRB2 NEK5 NFIL3 NKX2-4 PDPR PDXK PHF12 PIM1 PLPP3 PROS1 PSD3 RB1 RFC5 RHEBL1 RIOK2 SCRN1 SERPINA11 SLC12A1 SLC24A1 SLC27A2 SLC30A8 SLC39A6 SLC6A15 SMAD3 SMC2 SOX9 SYNJ2 TDRD3 TPM1 TRIB1 TRPC1 TSPOAP1 WRN ZFYVE9
Column: 12864_2024_10508_MOESM4_ESM.xlsx-Sheet1-Unnamed_307

Genes (76): ANXA5 BAZ2A BCL10 CLCA2 CLGN COL3A1 CRY2 CSNK1A1 CSNK1G3 DBR1 DDX1 DGUOK DHX15 DNAH6 DNAH7 DSTYK DYRK1B ECI2 EED ENO1 ENTPD7 EPDR1 GBX1 GDI1 GPRC5A GUSB HOXA3 HOXA7 HOXC13 ISL1 KAT2B KCNS3 KLF3 KNG1 LGALS3 LRRFIP1 LTB MEOX1 MICAL3 MITF MKNK2 MKX MTPAP NEK6 NFIX NKX2-5 PEAK1 PECR PIAS3 PKN1 PLPP4 PRRG1 PSMB4 RB1CC1 RHEB RHOA RIGI RIOK3 SEC11C SERPINA5 SLC12A2 SLC24A2 SLC27A3 SLC39A8 SLC4A1 SLC6A2 SMC3 SMPD1 SPDYA SYP TFR2 TRIB2 TRPC3 TULP1 TUSC3 WRNIP1
Column: 12864_2024_10508_MOESM4_ESM.xlsx-Sheet1-Unnamed_308

Genes (78): APOA2 BAZ2B CCNT1 CLCC1 CLPX COL5A2 CRYL1 CSNK1D CSNK2A2 DCLRE1A DDX10 DDX59 DHX15 DHX35 DNAH7 DNAH9 DTL DYRK2 EEF1B2 EGFR EP400 EPHA1 EPHA4 GBX2 GMIP GPRC5C HAP1 HOXB1 HOXB3 HOXC13 HOXD13 ISL2 KCNH2 KCNU1 KLF4 LAMTOR3 LIN28A LRP6 LYL1 MESP1 METRNL MICALL2 MIXL1 MLKL MLX MTR NEK7 NFKB1 NKX2-6 PFKFB1 PGD PKN1 PLK1 PLPP5 PRRG3 PTAFR RCC2 RHEBL1 RHOB RIPK1 SENP1 SERPINA6 SLC12A4 SLC24A3 SLC27A4 SLC40A1 SLC51A SLC6A20 SMC5 SMPDL3A SPDYC TAF9 THRA TRIM24 TRPC4 USH1C XRCC2 ZDHHC13
Column: 12864_2024_10508_MOESM4_ESM.xlsx-Sheet1-Unnamed_309

Genes (78): ARHGAP35 BBOX1 CCNT2 CLIC1 CLSTN1 COLEC11 CRYZ CSNK1G1 CTPS1 DCLRE1B DDX11 DDX6 DHX35 DHX36 DNAH9 DNAJA1 DTWD1 DYRK3 EFNA5 EHD1 EPHA1 EPHA4 EPHB2 GCFC2 GPSM2 HBEGF HOXB13 HOXB7 HSF1 HTR2B ID3 JDP2 KCNIP3 KCNV1 KLF5 LAMTOR4 LMBRD1 LRRC38 MAF MESP2 MID1 MLN MLX MLXIP MMD2 MYCBP2 NEK8 NFKB2 NKX2-8 PFKFB2 PGK1 PLPP7 PPRC1 PRKAA1 PRRG4 PTCH1 RELA RHOA RHOBTB1 RIPK2 SENP2 SERPINA7 SLC12A5 SLC24A4 SLC27A6 SLC41A1 SLC5A5 SLC6A3 SMCHD1 SMPDL3B SPNS1 TCAP THRB TRIM68 TRPC5 VPS16 XRCC6 ZDHHC17
Column: 12864_2024_10508_MOESM4_ESM.xlsx-Sheet1-Unnamed_310

Genes (77): ABCB8 ATG2A BBS10 CDC20 CLSTN2 CNGA4 COMP CSF1R CSNK1G2 CTPS2 DCLRE1C DDX18 DDX60 DHX36 DHX37 DNAJA1 DNAJA2 DTWD2 DYRK4 EGF EHD3 EPHA2 EPHX2 EPS8 GCM1 GREM1 HGF HOXB2 HOXC10 ITGB1BP1 JMJD4 JUNB KCNV2 KDM5A KEAP1 KLF6 LAMTOR5 LRRC3C MAFA MGA MID2 MLXIP MLXIPL MNAT1 MYT1L NEK9 NFYB NKX3-2 NRTN PFKFB3 PHF2 PLPPR4 PRKD2 PSIP1 PXDC1 RAB11FIP3 RGCC RHOB RHOBTB3 RIPK4 SENP5 SERPINB1 SLC12A6 SLC24A5 SLC41A2 SLC6A4 SLC8B1 SMARCA1 SNCA SPAST SPRED1 TCEAL2 TICRR TRIP4 TRPC6 WASF1 XRN2
Column: 12864_2024_10508_MOESM4_ESM.xlsx-Sheet1-Unnamed_311

Genes (76): AFG2A ASIC3 ATP13A2 BBS12 CDK5R1 CLSTN3 COX17 CSK CSNK1G3 CTSK DCPS DDX20 DDX23 DECR1 DHX37 DHX40 DNAJA2 DNAJA3 DTX1 DZIP3 EGFR EHD4 EPHA3 EPM2A ERBB2 GCM2 GREM2 HHLA2 HOXB8 HOXC13 JUN KDM5B KLF7 LAMTOR1 LATS1 LMBRD1 LMTK2 LRRC8A MAFB MISP MITF MLXIPL MNX1 MOB1A NANOS1 NELL1 NHLH1 NKX6-1 NTF4 PFKFB4 PHF8 PLPPR5 PRKD3 RAB11FIP4 RACGAP1 RHEB RHOBTB1 RHOD RNF20 ROCK1 SENP6 SERPINB10 SLC12A7 SLC25A12 SLC41A3 SLC6A5 SLIT2 SMARCA2 SOD1 SPRED2 TCEAL8 TNRC18 TRPC7 TTC8 YARS2 YWHAH
Column: 12864_2024_10508_MOESM4_ESM.xlsx-Sheet1-Unnamed_312

Genes (73): AFG2B ATP1A3 AVIL BCKDK CDK5R2 CLYBL CPA2 CSNK1A1 CSNK2A2 CTSS DCTD DDX21 DGKA DHX40 DHX58 DNAJA3 DPH6 DTX3L ECE1 EID1 EIF2AK1 EPHA4 EPM2AIP1 ERBB3 GABRA5 GEN1 GRP HIF1AN HOXC11 HOXD13 KAT2B KDM6A KLF8 LAMTOR2 LRRC8B MAFF MAFG MIXL1 MLPH MMACHC MOB3A MSC NAPEPLD NHLH2 NIM1K NKX6-3 OSM PFKL PHGDH PMS2 RAF1 RAPGEF6 RASEF RHOA RHOBTB3 RHOG ROCK2 RUVBL2 SENP7 SERPINB11 SLC12A8 SLC25A13 SLC45A1 SLC6A6 SLK SMARCA4 SORD SPRY2 TCF7L2 TOP2A TRPM1 TXLNG YTHDC2
Column: 12864_2024_10508_MOESM4_ESM.xlsx-Sheet1-Unnamed_313

Genes (73): ATP2A2 BAIAP3 BCO1 CDKN1A CNDP1 CPA4 CSNK1D CTH CXCL8 DCTPP1 DDX24 DGKB DHX58 DHX8 DNAJC27 DPYD DTX4 ECEL1 EIF2AK2 EIF2B1 EPHA5 ERBB2 ERLIN2 GFI1 GJC1 GTF2F1 HMGA1 HOXC4 HSF1 KCNH2 KIN LBX2 LLGL1 LRRC8C MAFK MAPK14 MEIS3 MKX MME MSGN1 MSN MTOR NBR1 NKRF NLK NOBOX PFKM PHYH PNLDC1 PPY RARA RASGRP1 RHOBTB3 RHOD RHOH RIPK3 ROR1 SENP8 SERPINB12 SIN3B SLC12A9 SLC25A14 SLC45A2 SLC6A8 SMAD3 SMARCA5 SPG7 SQSTM1 TERF1 TOP2B TRPM2 UHRF2 ZC3H12A
Column: 12864_2024_10508_MOESM4_ESM.xlsx-Sheet1-Unnamed_314

Paper: PMC11167949 (part 11 of 24)
